Paper: PMC9044631 (part 2 of 4)
Gene lists read by software from the paper's tables and supplementary files (Rummagene). Names were converted to human gene symbols, whatever the organism studied; row order is not kept.

Column: mmc7.xlsx-MD_vs_AS-Symbol
Genes (1381): INTS11, TROAP, KLRD1, CMTM7, HECW2, PRXL2C, C6orf120, SEC24C, ESRRG, SIAE, TMEM71, BLOC1S6, ADH6, USE1, CCDC69, SSR3, IL21, LRRC8C, PARP11, SELENOI, PSMF1, ANXA4, VNN2, CYTH3, HPCAL4, MED13L, SLA, FUNDC2, CPSF7, LDLR, DOLPP1, EFHC1, PKD2L1, TMED7, SERINC4, DBI, PGK1, PPM1F, PRKAA2, EXOC6, GOLGA1, LITAF, MTFMT, NEGR1, ADGRB2, PLPP6, PTRHD1, ZFYVE26, CTNNBIP1, ATXN7L3B, RNF222, ERC1, FAF2, RABGAP1, CBFA2T3, MAB21L1, ST6GAL1, DPH7, HLA-DQB1, BNIP3L, RPS2, AKR1C2, TNXB, ZC4H2, ATXN7L1, DLK1, ABCA10, INO80D, NCALD, CLCN2, SMIM35, DDIT4L, DDX25, MPZ, ITGA11, NEK9, ZNF317, PPP2CA, OTULINL, DNAJA4, SLC6A19, THADA, SORBS3, WIZ, DDX46, NR2F2, MCU, TGIF2LY, TTC8, MRPL57, RIN1, FAM167A, SLC17A1, KLF9, LRRC7, MLLT6, CC2D2A, HELQ, KCTD7, ELOVL3, GLT1D1, CBLC, DSE, GPR3, NADSYN1, WDR5B, PEG10, PCBP4, MTARC1, ANP32D, DMRT2, OR9K2, ELOC, OR3A3, ZDHHC8, ZNF335, IMPDH1, ATP8B4, KCNJ1, TRIM36, UQCRFS1, ZNF385C, ALG13, LIPG, MGAT5, DEGS2, TRNAU1AP, RIMOC1, SEPHS2, ROBO2, RAB11FIP4, DCAF11, IRGQ, ITM2B, IRAK3, CRHR1, C1orf50, DNAAF19, PATZ1, TRIM72, ISG20, SLC66A1, INSRR, FCER2, SLC67A2, SFT2D2, BCL2L11, AADACL2, GRK2, CHURC1, LAIR2, SCUBE3, WDR17, OR8B3, FOXJ3, PAPOLG, TECTB, SCN2A, MAP4K5, TMOD3, SRD5A2, TMCO4, LLGL2, SLAMF6, SACK1A, CUX1, ERBB3, MYO15A, TNS2, ZNF707, MINAR2, TADA2B, DCP1A, PNP, FGF11, NFAT5, PIAS2, TLCD4-RWDD3, ZNF230, SYNDIG1, ELAC1, DPY19L3, LCP1, RGS7BP, SLF2, TTC6, RASIP1, ZNF611, TBC1D22A, TEX51, UGT1A4, GOLM2, PLEKHA1, RFX2, SGCA, FPR1, SAP30L, ACSS1, GPATCH2L, CAMTA1, REG4, FNTA, ZNF446, NSFL1C, LHFPL1, PCSK1, STAC2, SNX4, HR, KDM5B, MYOZ3, CD44, UCP3, CAPZA2, TMEM161A, HILPDA, GARNL3, ABCC5, RPL7L1, EPHB4, P2RX6, ATP6V0A2, PROSER2, OR13G1, HARS2, CNOT9, ST8SIA4, INCA1, ACBD6, PIK3R1, PELP1, FYCO1, OR2V2, FFAR1, SYNRG, PTPN4, C1orf226, CFB, FUT9, MED1, TTC22, SLC12A5, THUMPD1, SLC35B4, SIDT2, KLHL29, LRCH4, TTC1, DNAJC22, LMF1, AMBRA1, YAF2, IDH3A, RRP7A, PPP1R1C, TMEM222, CAMK4, SERPINA7, CTDNEP1, LY6G5B, GEN1, MCF2L2, TMEM63B, TULP4, SLC71A2, TP53TG3D, TNFRSF1B, NCMAP, SFTPA1, RNF166, QTGAL, THOC3, USP6, CES2, FCRL2, SIRT5, CNOT8, QKI, IL5RA, TM7SF2, CHP1, IFI44L, TC2N, CCP110, EPOP, TDRD5, ERMP1, ARPP19, APBB2, USP48, TRAK1, ATG13, NUP107, MDM4, MSANTD1, SAG, GATD1, TP53TG3, SYMPK, SEPTIN9, IL9R, RPAIN, UGT3A1, KIZ, TUBA1B, BHLHE40, MYO5B, HEXD, KRT15, ARFGEF3, IFIT5, FGF17, SMIM36, CNBD2, TUFT1, NCOA5, CDA, ATP5F1D, SLC44A5, PLGLB1, LEAP2, H2BC15, KIF22, SLC7A14, CD40LG, HOMER2, HNF4A, NASP, METAP1D, SMIM8, GMFG, SP3, SLC51A, KCNJ3, OR2A5, USH2A, CEP68, DPP10, CD59, ASPA, EIF5AL1, LMLN, ASTN1, TNN, CLDN15, FSD1L, ATP1B2, SMCO4, CCDC150, LYPD5, TSC22D2, PTCH1, ALDH16A1, ACO1, FMNL3, GNG4, IMMT, LRRC28, RNMT, TM4SF20, SHISA4, OR14I1, MYB, DCN, OR2T6, COTL1, COG1, TRAPPC4, ERP44, MINK1, VTI1B, GLB1L, MBNL1, DEXI, CR1, MICAL3, ACER2, FAM177A1, TMEM143, B2M, TCEANC2, NOL8, PITPNB, ENSA, SPIB, ASB2, RUSC1, SLC35D1, TRIM29, COMMD4, PNPLA5, TMEM231, PABPC5, SLC10A3, ARID1B, KIF21B, ARNT, RASD2, TNPO2, KCNB1, IFIT1, TIGAR, ESS2, LILRB3, GZMB, ARHGEF28, KLC1, OR2I1, H4C16, RASSF9, DUSP10, CPAMD8, RSPO1, PABIR2, CDK4, SELENOT, GPM6B, SLC25A47, ZNF324, L3MBTL1, POLDIP3, DCAF13, ATXN10, B3GNT4, C1QTNF9B, SMARCE1, AKR7L, NGDN, IKBKB, ETF1, CBX2, STAR, ZC3HAV1, IQCF6, MYZAP, PELI1, LSM2, GABRP, ARSG, PSAPL1, VTA1, HAUS5, ZDHHC5, METAP1, NDUFV2, USP13, ISG15, FAM187A, PFKFB1, PRELID1, NPFFR1, DDAH2, LMO2, KDM3A, UPK2, MAPKBP1, GLUL, SULF2, SCP2, INTS8, DBNL, RETREG3, LCK, C22orf23, VTI1A, ASAP1, BOLA2, KCNK5, MSR1, HES2, PRR23C, RIMBP3C, UMODL1, SLC16A4, COG8, PDIA3, SLC7A1, OTOP2, CBLB, RNF2, HECTD3, CUL2, LCMT1, KICS2, BICD1, EOMES, COX10, DDX3Y, PLEKHS1, ZHX3, NET1, ARSB, TRPM1, SLC35A2, LTA4H, SLC2A3, LRP10, YTHDC2, LYRM4, DPYSL4, EPN3, GABBR1, SLC1A2, RAB7A, LMCD1, RUVBL2, MMS19, ITSN2, SNURF, SORBS1, CYP2C19, UBE2G1, IDH3G, LST1, XYLB, KCNK13, SUMF2, SHLD1, TBC1D31, INHBE, PRLR, FADS1, SRSF7, NLN, MTUS1, GAD1, MAFF, ANKRD27, SARM1, LANCL1, UBE2C, CLSTN3, LHFPL2, ATP13A3, SLC6A12, TMEM129, PHGDH, HERC4, TRMT112, CD27, SCYL3, DUSP28, TPM3, ANKRD11, ZACN, EIF4B, RBMS2, DNHD1, DCAF4L1, MACF1, APC, GPT2, STON2, RBMY1A1, P3H4, HSPB6, SLC16A2, HEATR6, EOLA1, CEP192, COX7A2L, ZC3H12D, ZNF793, POU5F1B, GPRC5A, GK5, SYP, UST, RPAP2, ATR, KIAA0586, PIGZ, IFI16, TMEM230, PTPRH, SF3B4, WT1, ASCC3, PRKAR2A, IL7R, SLC33A1, KLHL24, MASP1, FADD, ENTPD5, ALDH7A1, DIO2, SEMA4D, PHF12, C10orf53, ZEB2, RPS6KA2, GUCY1B1, TRIM25, RIMS1, CCDC30, XKR8, MRS2, TAMM41, TSTD2, ABCB9, RCAN1, RDH16, NAT14, RAB6B, KIF1B, CDC27, PLEKHF2, CASP2, NREP, ROPN1, FAH, CFAP107, TEK, FAM180B, MARK4, MAGI3, NOL4, CHN1, ADGRG5, RBM48, DDN, H4C14, CMTR1, SNX17, SNAP91, ATXN1L, ERLIN2, OSGIN1, MPIG6B, UBE2F, SMAD2, ATP2B4, UGGT1, DNTTIP1, RPL13A, ARPC1B, B3GAT2, TJAP1, SKP1, PEF1, APH1B, SLC25A19, KAT6A, IL33R, DGKH, GCM1, RNF217, XPO5, ZNF493, FECH, KLK12, DMKN, PAM, IGFBP3, FOSB, FXYD5, MSRB3, UBXN1, MRPL27, SV2B, RBPMS2, SLC25A39, CCDC182, RORC, IGFLR1, PRDM2, STON1, ACSL6, SLC6A20, SLFN13, RNF4, DDX31, ATP12A, THAP8, OAS2, CCNJ, TEF, ATP2B2, FTO, GABRA1, CCDC88C, GINS3, RGPD1, KLHDC7A, MALT1, WASHC2A, SLC28A3, SH3GLB2, H4C15, CLIC1, CYP7B1, SYCE2, RNF150, PCBD1, ELP4, BTBD8, PDGFD, LINC02210-CRHR1, DENND5A, CBLN2, CTRL, GCOM1, SFTPA2, ATM, DIO1, BRD2, SMAD6, LNPK, SLA2, RHEX, VWC2, LHX5, TNFRSF10C, SF3B1, RECQL5, APOL4, PDCD2, GRAMD2B, IL22RA2, OCRL, IRAK2, TNFRSF6B, TEX19, RYR3, ST3GAL1, CBY1, TRAPPC11, VPS52, SLC6A6, TUT7, ZFAND1, MTREX, LMNA, ATP6V1B1, TSPYL5, ADRB3, KLF6, TRIM62, GPD1L, ZNRD2, CFAP119, FBN1, C1S, IGSF6, OSBPL6, ARHGAP6, MBTD1, MKNK2, SHISA9, KCNQ2, ZFP36L1, NOLC1, MYPN, ORAI2, BRME1, TTC31, PET100, METTL2B, SGK2, CILP, ST6GALNAC4, ACOXL, BRCA1, APOC2, RBMS1, CHST10, CCR2, PPP1R3E, SAE1, SPATA2L, ITPRIPL2, CLDN7, TP53TG3B, ADPGK, PTPA, ZEB1, NSUN2, NUP54, THBS1, FLII, DIRAS2, TREM1, FOXL1, LRRK1, GDA, STXBP4, BROX, MRPS11, TPD52L2, NR3C2, ACAD9, FKBP14, MCCC2, AP2S1, KBTBD4, RIC3, RAPGEF3, ZFP90, SEC14L6, RELA, PRRG3, MYT1L, SPATA17, NCDN, CHMP4C, WSB2, PPP1R16B, ZNF366, PGAP2, SLC25A13, ARFGAP2, EIF2S1, CERS5, EPS15L1, STK38L, PIGX, TRAPPC2L, CSN1S1, NEK11, NR1D2, VAPA, NRP1, FGD4, TNS3, KIAA0319L, TMEM178B, SBSPON, CELF1, RBP5, AKAP12, BAAT, PCDHB5, SCYL1, SEL1L, CTPS1, SRR, APEH, MSC, TBC1D16, BCO2, ZIC4, LCMT2, IL2RG, ZNF175, NKAIN4, PCBD2, CCDC24, CYP19A1, KDELR3, NGRN, RBMY1E, POLM, OR10A3, MMACHC, DPY19L2, TIMM17B, SH2D3C, FBXO47, FAM222A, VLDLR, GCLC, IRF8, AFMID, ACTG2, ITPKC, SLC35D4, RMND5B, ZNF142, PIK3CG, PPP2R5E, DCLK1, ATP2B1, CLCNKA, ARF1, SCOC, OR11A1, RO60, ZNF33B, OR56A1, GAN, ZNF584, BDH1, HNRNPL, TPST2, LVRN, SLC25A38, HDAC6, NCEH1, ZBTB35, COG3, LEF1, CGA, CALCR, ALKBH6, DNAAF10, SGCE, CSE1L, LCA5L, IFNGR2, TMEM208, METTL9, ZNF396, CNR2, SAMD7, TIFAB, GBGT1, NOL12, NRG1, TIMM50, SRSF8, TIA1, TNFRSF11B, TOP6BL, RUVBL1, NAPG, CYP8B1, SLC25A12, SLC11A2, ARHGDIA, ATP9B, SCARB2, VPS45, RACGAP1, CXCR5, PDF, EZH1, CNOT6L, TSPAN11, RIMKLA, ELP3, ZNF140, SLC4A8, ZMYND10, PHC3, TBXAS1, LRRC8B, GRAP, ICE2, ACACA, GTF3A, ENPP1, PCDHGA3, AASDH, KLRG2, PDP1, MAPRE2, TP53TG3C, CYP27C1, SUN2, KIF11, SMYD5, MBNL3, IKZF1, NPEPPS, DLG5, EFTUD2, ZFPM2, AGO1, HYCC1, PPP2R2B, SIM1, TDRKH, SAXO1, BIN3, TUBB8, PLA2G2D, TFPI2, BMPER, RNF10, YAE1, F8, ACACB, CYTH2, TPCN2, ZNF483, TLCD4, MTMR14, SLC66A2, INTS4, LAMP5, AQP8, PSMC1, BBS4, RAD17, OLR1, SETD5, CABP4, WBP1L, UBN1, PTK7, MIDN, MICB, MIPOL1, TMEM14B, PDLIM3, HPSE2, TMEM87B, ESCO1, FRMD5, PAX1, SYNDIG1L, C5orf58, ST18, CCL28, MBD6, NUP93, POFUT1, IL17REL, CAPN13, CSMD1, ACER3, ABCC1, PTDSS1, CUZD1, SLC16A10, OR2L3, KBTBD12, RBMY1B, PIGS, TRDN, BCL2L1, DDX20, SLC2A5, TRAT1, BORCS8-MEF2B, INTS10, RPS19BP1, CUTA, PIP4P2, GRHL1, TLE4, ELP5, WNT2B, MBP, PARP16, CREB3L2, GANAB, ABCG5, ADAM17, MAGOHB, CDK15, ADCK5, PCDHGA11, C15orf62, ARHGAP15, FANCA, RPRM, LILRA2, TIMP2, PDE1C, USP28, PATJ, ZFYVE9, DPYSL5, TMCC2, GCSH, MCTS1, GABRB3, GALNT8, DMAC2, SMAD9, PAQR3, FGF8, APCDD1, KLK2, AK3, PEG3, AMN1, PLXDC1, ABI2, AP5S1, STK32A, TPPP2, ACP3, VIPR2, TTC14, DUSP3, MRPS10, NUDT4, MARCHF6, NDUFA12, BMP3, ALDH1B1, OPA1, ST3GAL6, BBS1, PCSK7, MAGI2, THTPA, KCNK2, AP3B2, SETDB1, SH3BGRL2, SQSTM1, IRF9, NETO2, CYP26B1, PVR, SPIN3, PDZD7, SFXN5, CPM, GASK1B, CD247, TMUB2, SLC13A2, ZDHHC14, TNFAIP3, SLC35G5, TRIAP1, DCANP1, STRN3, GPR155, FNDC3A, SLC52A1, AMD1, ACSF2, INPP4B, BEAN1, ADGRG3, PSKH1, STAT3, LILRB4, DCD, RUNDC3B, MAPK3, PIP5K1A, COPA, LMO4, TRAF6, TRIM68, UMPS, ABHD11, DPH1, TTC27, SMARCD3, PLEKHN1, POGLUT3, ANKRD18A, ATP13A4, OSBPL2, TMEM234, SMUG1, RBM14-RBM4, SEC31B, RFX3, SLC2A14, GAS2L3, PSEN2, CCDC127, BCL2L15, C19orf12, MOCS3, CYP4A22, FCHSD1, DNAH7, CHRND, TSNAXIP1, GIN1, ATP8A2, TRIM56, UNK, KLHL3, ZNF264, SMDT1, BMP1, BCL7B, ELF2, ACKR5, GMNC, NUSAP1, PAX5, ZNF213, LONP2, P2RX7, IL27RA, MEI4, CDKN1B, ALDH2, SORBS2, ARF3, ACSF3, TBL2, RBMY1D, ABHD14A-ACY1, F2RL3, ME3, SPATS1, ANKRD52, RIIAD1, AHNAK2, FAM53C, METTL15, WAC, LGALS8, RARB, NCAM1, IFNA8, NF1, NPFFR2, SRA1, CNGA3, RELL1, TMEM150A, BCL2, XCR1, SKA3, GTF2IRD2B, VPS51, MAP2K6, BCL2L13, TRPC5, ZNF235, TMEM214, CNKSR3, PEX26, DOCK4, ANP32A, MTA2, ITPRIP, OR7G2, ESR1, CDKL2, ATAD2B, COLEC12, SMIM43, SMC3, LRATD1, TACR1, KCNE3, HECTD1, CAP2, MPI, MMP16, LMBR1, AGO4, KIT, DNASE1, AGBL1, KRABD5, ARMC1, TTC9, KCTD20, VSX1, GEMIN7, SHANK2, ABHD10, ABAT, SGCZ, NDC1, PPFIA3, BTG1, DMRTC2, DDI1, MTURN, DYNC2H1, RAD51AP1, ME2, RPL23A, NCAPG, NDE1, HIRIP3, MARK2, NR1H4, CDK20, TMCC3, G6PC2, ALS2CL, GPR161, OPRK1, TRDMT1, SLC7A6OS, RNPS1, VANGL1, CLCNKB, MUSK, CYP4F22, DYM, LIMD2, SLC25A44, ANKFY1, NUMA1, BOLA2-SMG1P6, PXN, SLC12A4, TP53, FAM171A1, KIAA0408, YWHAE, SEC22B, BACE2, PPM1K, PAQR6, SDSL, AIF1L, ATG9A, SLC48A1, NME6, ASB6, NDUFAF4, BTBD3, TAF5L, CA7, GATD3, BCCIP, LMO3, MTERF2, PLAAT1, NQO2, MEF2B, NOL11, ACSL4, KIAA0930, PFAS, AP1S3, ANO7, PFN1, VPS13B, LPAR4, ALG12, GATAD2B, GRHL2, CNOT7, FXYD7, PANX1, TNFRSF8, TKTL1, KDM6A, SLC7A9, GMIP, TMEM18, ANAPC1, STAMBP, CUL5, ZKSCAN8, NUDT16, EXOC3, TUSC2, MFNG, NRXN1, NFATC3, ITGA3, ARK2C, PDCD4, MED17, NAALADL2, TOP2B, SEMA3A, USH1G, TTYH1, SLC22A6, PIGT, SYNPO2, FUOM, HTN3, YY1AP1, PIP4K2C, ZW10, CEP57L1, TWF2, KIAA1549L, RC3H2, KLHL15, PLEKHG3, UBE3D, IGF2, ATAT1, RPS3, HADH, SLC25A15, TMC2, SEC22C, ZNF671, UQCC6, FDFT1, TNIP2, CAPN14, ULK3, TMPRSS2, PTPRB

Column: mmc7.xlsx-SD_vs_AS-Gene_ID
Genes (567): ENY2, RAB6B, GALNT13, ACAP2, C1orf50, FERRY3, SLC35D1, LBR, ITGB1, PAK2, TMEM230, IFT56, AVL9, TMEM134, RTP4, SMIM36, PELI2, AGO4, NOD2, CDCA4, CACNG3, FBXO48, FLNB, P2RX7, FAM167A, HNMT, FBXO22, TSPAN9, FAM219B, NUDCD1, ABI2, CAMK4, HMG20B, MAP1LC3B, OR2L3, RNF111, ABCA3, GPD1L, ETFDH, RIMOC1, SERPINB8, PLSCR4, TNFRSF1B, RPS6KA5, PGM3, DNAJC22, ATIC, CASP10, CST5, TRAPPC6B, FAM131A, TPP1, CEP95, SERBP1, ETF1, COL4A2, IMMT, OSBPL2, TRAF6, MAGI2, TSPAN2, C2orf68, SKA3, EXTL3, HNRNPH3, NSUN6, CSNK2A1, TCIM, SLC7A14, ZNF493, SPHK2, SCP2, TFR2, C5orf63, ARL5B, NFAT5, NKX2-2, SULT1B1, PDGFRA, LRIT3, ARPIN, BUB3, RSPO1, CRABP2, PAX9, ZNF414, ANKRD11, PRRG4, TUT7, FBN1, SH3GL3, CYP27C1, TTC39C, METTL9, ATG12, DCP2, ACSL6, MPV17L, LCMT1, LRRC28, DDX25, EHMT1, ATP10B, BCL2L11, SLC17A1, TNFRSF8, AIFM3, RAB11FIP4, DYRK1B, LY75, CELF2, WNT2B, UBE4A, MICAL3, GINM1, RO60, BAG2, ARL8B, CNP, CTDNEP1, RPS3, SRGAP2C, GOLM2, GEMIN6, TNFSF13B, ETHE1, SLC35A3, FOXP3, CALCOCO1, SPRED1, THADA, CCDC150, BROX, BRK1, TENT4B, GOSR2, OLR1, RAB30, PEG10, IVD, FOXJ3, KLRD1, ARFGEF3, NAV3, ERI2, SHISA9, CIPC, C6orf141, NR4A2, SLC33A1, LILRB4, PVR, CDC42BPA, NEURL1B, CDC73, SYNPO2, PEF1, YAE1, SUMF2, EDARADD, PDCD2, SARM1, VDAC3, SUPT3H, TRPM1, RBMS2, POGLUT3, SIN3A, CHRNA7, RMI1, LHFPL5, LILRB3, CNIH1, ZCCHC8, HTR1A, TMED2, C14orf93, ZNF366, GABRA3, TMC2, KLHL15, LRP10, SRSF7, NDRG3, SLC16A10, VLDLR, SNTG1, KIF11, LAMTOR1, MDM2, MYO9A, TSC22D2, MEI4, TMEM52, RHPN2, TBC1D31, CPS1, NPEPPS, EPS15L1, ARFGAP2, NCSTN, CLCN5, BECN1, KNOP1, RDH10, NEDD4, TTC22, ZBTB35, ALG12, DPYSL3, LIMD2, ALDH7A1, SEMA4D, LSM4, HARS2, CRISPLD2, GRAMD2B, RABGEF1, CTNNBIP1, CYP7B1, FBXO9, KLRG1, UPK2, KRABD5, PTPRT, RIMKLA, RYBP, RIC8A, TRPC5OS, TCAF2, ADGRB2, LYZ, SLC7A1, RMND5A, GPR137B, GMNC, RECQL5, RNF166, SUGP1, COPS8, PPP1R2, TMEM18, FAM20A, ST3GAL6, OR10G7, SLC7A5, GABBR1, SMCR8, AMER3, PPFIBP1, DDHD1, CHRFAM7A, MYO15A, AIPL1, POLB, HMOX2, NUP160, AGO2, CDH13, XPO5, NDE1, RBM33, DPY19L3, INTS8, SLC28A2, IQCH, VIPR2, SLA, MRPS11, SLC25A40, ANAPC16, UBE2H, CDV3, ZNF280B, LONP2, DUSP28, KANK2, AFMID, CNRIP1, TRDMT1, TTC14, ASPA, LYRM7, CREB3L2, KAT6B, SHLD1, SMAD2, MRAS, TMEM87B, BMPER, KDM6A, RBM47, CLK4, TAF8, USP25, AFDN, CAP2, GUCY1B1, PRRG3, ZNF644, KLHL2, LCP1, CCR4, CYP2S1, TRPM3, FANCD2, PIGS, TADA2B, G6PC2, NCDN, HECW2, IRAK1BP1, GINS3, KCTD15, SGCE, ZNF483, SMAD5, SF3B1, HECTD3, PARP15, NAALADL2, CCNT2, TMEM238L, IL15RA, TMEM220, FGFR1OP2, QARS1, CMTR1, ADAM17, CEP83, FLVCR1, ATP6V1C2, LAMTOR3, UBXN4, STRIP2, FNTA, PIK3CG, MASP1, NXF1, SLC52A1, NCK1, KCNMB3, TMEM135, BMP1, MAL, ATP6V1H, BRIP1, PM20D2, EDAR, PIGM, ZNF230, CDA, DBT, ARFGAP1, TBCEL, ADAM22, PDK3, PABIR2, TLCD4, DCAF4L1, NID1, PANK3, ATP6V0A2, FMN2, C21orf91, HTR4, DENND6A, MSR1, SFMBT1, RUNX1, C3orf70, EEIG2, LRATD1, ST6GALNAC4, RNF146, IL1RAPL1, PI3, EGR3, EEF1AKMT2, SLC25A19, PAQR6, XPNPEP3, TSLIG1, FAM186A, EREG, SOS1, TMCC3, PRKAA2, ILF3, USP9X, ZHX1, KCNK10, SYNDIG1, ELAC2, NCOA2, IDH3A, TMEM161A, ERLIN2, RIMS1, GNAI3, TBL1X, NCAPG2, AK2, PACSIN1, TPM3, CDC45, SCN2A, FAM237B, CD59, CHRDL1, PSMG4, KCNB1, TMOD2, DIO2, PACC1, MPPED2, OBSL1, GATAD2A, CTPS1, GNB4, F8, PAQR8, LHX9, TRAPPC4, C1QTNF9B, SLC10A3, KLHL42, SIKE1, DNAJC16, PRSS51, EOGT, LINC02210-CRHR1, FPGT-TNNI3K, KLHL29, PELI1, RUNDC3B, PYROXD1, TTC28, SLC2A5, IRAG2, TPST2, AFG1L, SLC35B4, PXMP4, ENOX2, ZHX2, SMARCE1, FPR1, KIAA0930, GLCE, MKX, BICD1, EFTUD2, UTP11, C11orf87, EMCN, TPPP2, FRK, SPTBN1, TAFAZZIN, LDLR, CLIC1, RGR, ST3GAL3, YWHAE, CAV2, TRAK1, ABAT, ITK, TLE4, SKP1, PTPRB, ABCA1, SEC22C, SLC1A2, OR2M3, TMEM150C, DTWD2, TMCO4, NOSIP, CDK14, SLC25A26, NETO2, SGCD, DNAAF10, SLC4A8, ERP44, CCDC92, PSMA2, VPS8, MERTK, PEX13, ARPP19, PGGHG, MAB21L1, POLR2E, STAMBP, IL22RA2, MON2, SH3GLB1, SEC31B, CEP43, TSC2, ABHD11, UNK, DENND1B, CXCR5, PCYT1B, NF1, SPIN3, KCTD7, LANCL1, MIPOL1, ARL5A, HOOK3, MRGPRX2, CDH18, XPR1, CPNE8, PSMD5, ZKSCAN8, SYNDIG1L, COX10, OPA1, LCOR, RIC1, DCUN1D4, ATM, MSRB3, RANBP17, UBE2W, TCEANC2, RBP5, BACH2, PCDH15, IGSF11, ELP4, TAMM41, BCL2, TRIM29, LRRC1, TYW5, RASSF9, BCL7A, GPM6B, BICRAL, SMU1, ANKRD46, HAMP, DRC4, IFNGR2, ZDHHC3, TMEM71, CRHR1, SCUBE3, INPP4B, LILRA2, SMIM11, GATD3, OR6N2, TPCN2, MRPS10, CDHR1, TNKS, PDLIM3, KPNA4, DNASE1

Column: mmc7.xlsx-SD_vs_AS-Symbol
Genes (564): ASPA, CNP, SARM1, SGCE, FBXO9, SMCR8, CDC42BPA, CTDNEP1, BRIP1, MSRB3, SMIM36, C5orf63, BECN1, SULT1B1, TMEM150C, CNRIP1, PIGS, EMCN, GPM6B, KLHL2, PGGHG, PAX9, ANKRD46, SUPT3H, FAM219B, SHLD1, ENY2, MRPS11, CASP10, MRPS10, VIPR2, FLNB, AVL9, CDV3, EDAR, EGR3, RBM47, RIC1, SEC31B, BAG2, RAB11FIP4, TSC2, TRAPPC4, BRK1, PACC1, CEP43, RIMKLA, OR6N2, ABAT, TPCN2, OR10G7, NFAT5, AGO4, FAM131A, WNT2B, MYO15A, TSLIG1, RYBP, PTPRT, EDARADD, DNAJC16, CREB3L2, NF1, CHRFAM7A, FAM237B, SNTG1, SLC25A26, OBSL1, NOSIP, FANCD2, HMG20B, AK2, CPNE8, ARFGEF3, SMU1, SLC17A1, USP9X, CALCOCO1, KLHL42, VDAC3, SLA, PEF1, ABCA1, RIMOC1, TRPM1, PSMG4, AGO2, SCN2A, ARPP19, RHPN2, ADGRB2, EREG, SCP2, PEX13, LILRB3, ATG12, NEURL1B, BCL7A, OR2M3, ATP6V1H, IL22RA2, ARFGAP1, TYW5, PYROXD1, IQCH, CYP7B1, ERI2, PCYT1B, ZHX2, TRAPPC6B, ATIC, XPR1, FMN2, SPRED1, DNASE1, FBN1, MKX, PRSS51, INTS8, TAMM41, MAGI2, GUCY1B1, ELP4, TLCD4, KAT6B, NETO2, OR2L3, NCSTN, GPD1L, AFMID, KCNK10, CAMK4, CDC45, PRKAA2, CDHR1, CTPS1, ADAM22, TMEM87B, ZCCHC8, C1QTNF9B, RDH10, LIMD2, TMEM161A, AIPL1, ADAM17, GNB4, CRISPLD2, CRHR1, TSPAN2, BROX, SPIN3, NOD2, THADA, TMOD2, MRAS, DENND6A, KLHL29, MAL, NEDD4, ZNF644, LAMTOR1, KIF11, TTC28, DDHD1, UBXN4, RIC8A, BUB3, ARFGAP2, RAB30, ARL5B, BCL2L11, SLC52A1, DRC4, LCMT1, RNF166, IRAG2, SEC22C, SIKE1, ZHX1, SIN3A, SUMF2, DNAAF10, ETHE1, SLC35D1, ITGB1, GABRA3, IVD, POLR2E, GINS3, NDE1, IFNGR2, METTL9, FGFR1OP2, CYP2S1, PARP15, ALG12, SCUBE3, SMARCE1, RMND5A, EEIG2, CEP83, IRAK1BP1, RPS6KA5, DBT, ZNF230, UBE2H, KCNMB3, XPO5, ETF1, LANCL1, NKX2-2, PXMP4, CLK4, NCAPG2, SPTBN1, TMEM220, ILF3, TMEM18, ENOX2, CDC73, DTWD2, SLC25A40, SLC25A19, FAM20A, MPPED2, MYO9A, ARL8B, HECW2, MEI4, GABBR1, C14orf93, CAP2, IMMT, LHX9, GALNT13, ABI2, SYNDIG1, TCEANC2, FPGT-TNNI3K, TRPM3, TFR2, PDCD2, PM20D2, DYRK1B, SYNPO2, PLSCR4, GMNC, CDCA4, CCNT2, KCTD7, PIK3CG, CAV2, BCL2, HOOK3, G6PC2, GRAMD2B, LILRB4, KANK2, NUDCD1, SYNDIG1L, RGR, KNOP1, RBMS2, RBP5, SERBP1, DCAF4L1, EXTL3, TPPP2, DPY19L3, PELI1, IDH3A, PRRG4, CHRDL1, LRP10, SLC1A2, LRRC28, ARL5A, FNTA, ATM, TPST2, AFDN, SKP1, NAV3, KDM6A, PI3, PRRG3, MPV17L, AIFM3, ALDH7A1, TNFSF13B, LRIT3, HTR4, CXCR5, TSC22D2, PPFIBP1, P2RX7, MON2, RTP4, NAALADL2, SOS1, CST5, PDK3, C21orf91, CEP95, TADA2B, BMP1, DCUN1D4, FRK, CELF2, NSUN6, RECQL5, HNRNPH3, TMC2, C11orf87, ANKRD11, FERRY3, ST6GALNAC4, TBL1X, C2orf68, SGCD, HMOX2, PPP1R2, LYZ, KPNA4, LONP2, PDGFRA, IL15RA, SERPINB8, UBE2W, COL4A2, TMCC3, TMEM238L, TRPC5OS, TSPAN9, OSBPL2, LSM4, TRDMT1, SLC4A8, CDH18, TMEM230, SRSF7, SLC7A1, GPR137B, GEMIN6, ERLIN2, TRAF6, MAP1LC3B, HNMT, ATP6V1C2, EFTUD2, PELI2, ABCA3, UNK, MERTK, NID1, RUNX1, USP25, IGSF11, CNIH1, BICD1, LHFPL5, YWHAE, ETFDH, SMIM11, PCDH15, TTC39C, TAF8, PAQR8, ZNF483, CCDC150, SFMBT1, ACSL6, TCIM, RUNDC3B, SLC7A5, MICAL3, LINC02210-CRHR1, TTC22, TNFRSF1B, CPS1, NDRG3, RNF111, TENT4B, SLC7A14, KCTD15, LDLR, C1orf50, KRABD5, NCOA2, RBM33, GATD3, KLRD1, ZNF366, SH3GLB1, VPS8, CDH13, AMER3, UPK2, OLR1, FLVCR1, EHMT1, LRRC1, FOXJ3, TBC1D31, CLIC1, SH3GL3, PGM3, COPS8, TBCEL, KLRG1, LCP1, TLE4, LRATD1, STRIP2, ZKSCAN8, MRGPRX2, CCDC92, RO60, RNF146, YAE1, TMEM134, FBXO48, MDM2, DPYSL3, PANK3, ABHD11, SLC16A10, SHISA9, PIGM, LBR, GNAI3, POLB, FAM167A, PSMA2, CRABP2, HTR1A, HARS2, ZNF414, RASSF9, EPS15L1, C3orf70, SF3B1, NXF1, GINM1, SMAD5, TRAK1, ATP6V0A2, MSR1, CTNNBIP1, UBE4A, POGLUT3, LY75, TCAF2, LILRA2, CD59, RAB6B, ZDHHC3, ARPIN, DDX25, SLC28A2, TMCO4, PACSIN1, TPP1, PEG10, SKA3, FPR1, GOSR2, CDK14, BMPER, C6orf141, KLHL15, KIAA0930, TMEM71, NCDN, TUT7, FOXP3, PABIR2, CMTR1, PAK2, VLDLR, ANAPC16, CHRNA7, CACNG3, ST3GAL3, ST3GAL6, MASP1, AFG1L, LCOR, SLC35B4, PDLIM3, RABGEF1, CCR4, TTC14, XPNPEP3, SLC10A3, RSPO1, PTPRB, SEMA4D, RMI1, FAM186A, IFT56, ITK, DENND1B, UTP11, DCP2, GOLM2, EOGT, INPP4B, RPS3, DUSP28, CYP27C1, GATAD2A, NCK1, BICRAL, DIO2, ZNF493, MAB21L1, EEF1AKMT2, SRGAP2C, SMAD2, CDA, TMEM135, RIMS1, SLC33A1, STAMBP, SPHK2, BACH2, ELAC2, SLC2A5, OPA1, LAMTOR3, CLCN5, TRIM29, NR4A2, FBXO22, PAQR6, HECTD3, PSMD5, ERP44, SLC35A3, ATP10B, NUP160, CSNK2A1, COX10, ZBTB35, DNAJC22, LYRM7, TMED2, TPM3, F8, KCNB1, ACAP2, TNFRSF8, NPEPPS, ZNF280B, GLCE, CIPC, IL1RAPL1, RANBP17, HAMP, TNKS, TMEM52, MIPOL1, PVR

Column: mmc7.xlsx-SD22_vs_MD12-Gene_ID
Genes (401): TIMM10B, GRAMD1B, ZNF174, AVL9, RIN2, H1-8, ADPRH, EIF4B, MID1IP1, ACP6, MTFR1L, RPL37, AMPD3, SPAG8, CDC16, CACNG3, HS6ST3, KIAA1549L, MARCHF5, CFAP97D1, SHOX2, ZIC4, ITGBL1, PRPF38A, KAZALD1, DPYD, AOAH, KCNA2, VAPA, POLD4, PPP3CA, ZNF230, ECSCR, RPS6KA1, ALG11, TPD52L3, KANSL1L, RPS17, KDM1B, FGF17, LMNB1, MYCBP, AIFM2, SKA2, ASAH2B, FPR3, GXYLT1, C2orf15, RND1, INMT, NSL1, HNRNPA2B1, TSN, GPR55, ZNF264, PEX26, TMEM215, MTO1, RNASEH2C, MTPN, ABCC12, GPRC5A, ARHGAP22, TMEM150C, ARNT, DAB1, NCAPH, TRPM3, ZNF229, CSNK2A1, ATP1A2, DPF3, THRA, MSH2, ABCB7, ZDHHC3, AKIRIN1, MAL, PUM2, RPS15A, MYL12B, CRISPLD2, BRINP2, ATP5MC3, FLRT2, SMYD1, FBXO39, COLEC10, CNR2, NSUN4, KCNC1, DCAF12, DPYSL2, PTDSS2, MRPS7, NDUFS3, PABPN1, DUSP3, ITM2B, MEI1, SLA, TP53AIP1, DBNDD2, NKAPD1, IFT56, RREB1, CKAP2L, ZNF207, AKR7L, EIF4G3, SMAD2, CYFIP2, AGO1, KIAA1143, FFAR2, DIS3L, PLB1, CNRIP1, MRPL21, PLA1A, PANK1, RCOR3, CNKSR3, FAM13B, CCDC127, ABCB9, KCNT1, ELP5, NPAS2, POM121L12, HMG20A, HTR3B, SLC4A8, GIMAP8, TGFB3, BTAF1, MTHFSD, ZSCAN29, DIO2, CLEC7A, ZNF280B, RANBP1, RAP2A, LUC7L3, GNG12, GRID1, DKC1, PHF21A, NFU1, PDGFB, MYEF2, MBNL3, CD300E, SUGP1, GAB3, SPIDR, POU5F2, SMARCD1, HRH1, FPR1, ARHGEF4, SPEF2, SEMA3A, OR6Y1, COPS8, PACRGL, WDR26, PHF14, ZDHHC14, GALNT10, MED20, TIGAR, SGTA, CPXM2, ANKRD6, PCCB, DLG2, FCAR, RTTN, DLST, SMYD4, OR51E1, ECH1, SRD5A1, NEURL1B, HTR1D, XRRA1, SIGLEC1, LUC7L2, NTM, BCL7B, FAM20B, SKAP1, FAIM2, FCRL4, ZNF462, ANKFY1, TNFRSF13B, TLR4, ZNF81, PCDH18, PABIR1, C11orf71, MEPCE, ZC3HC1, THUMPD1, SLC27A1, CTTNBP2NL, PSMC3IP, SIM1, OR51I2, EPDR1, HSD17B2, ADAM23, ZNF577, PEA15, USP15, CD33, GABRG2, SRP19, CEACAM1, INTS3, FCGR2A, SPARC, ST8SIA5, SIX2, RGPD1, NOL8, WTIP, SPPL3, MRPL51, SLC2A14, SLC33A1, ADA2, ETV1, PVR, PLEKHH1, ZNF589, GFOD2, WSCD2, DISC1, PCNP, CD200, LCAT, HDAC3, HS3ST5, CASP2, NTAQ1, DCAF12L2, TMEM108, RIMKLB, KPNA1, SREK1, GRIN2A, B2M, QPCTL, CD160, RTKN, FAM81B, BICC1, OR9H1, OR2A12, MYOG, SLC7A8, ZC3H12B, ECI2, PLCXD3, ATXN7L1, TPP1, PLEKHA2, HES7, RNF141, ILDR2, OTUB2, ADAMTS16, DAPK2, CD48, ANKS4B, KDM3A, ARPP21, RABGAP1L, RSU1, PLCL1, STAT5A, OGG1, CREB3L1, PLEK, CDH8, SLIT3, TDRKH, ADAMTS3, SERPINA3, CHTOP, CXCL8, P2RY10, JADE2, SLC29A3, CC2D2B, TBCEL, TMEM202, CFAP298, ATP2B4, KIAA1328, EPOP, TMEM248, CD86, NPVF, GABBR1, GRAMD1C, SEC31B, STX7, PCDHGB4, EIF3M, TTC31, DCAF10, NDUFB4, FOXL2NB, ICE2, PABIR3, LHX5, FECH, ACKR5, WDR49, MPZ, FRMPD4, TGFA, DMD, TBL2, MTAP, HOMER1, ST8SIA3, LRATD2, SOST, ARLN, ZNF655, BCLAF1, KBTBD8, CALML3, PYGO1, AICDA, CBR4, CDV3, MC2R, SLC43A1, CEMIP2, ACSM2A, RRN3, CEP97, RIMS1, ARIH2, RAPH1, CSPP1, CCDC150, ARHGEF3, ORC5, SEL1L2, SPC24, MOBP, CNTD1, TLCD3A, RPS23, ACSM2B, PCSK4, EIF4A2, HLA-C, NAA30, ZNF585B, GOLGA7, ENKUR, FAM13C, TCTA, CAST, CCAR1, NMNAT2, KCNK6, SF3B1, UTS2B, GDAP1L1, NRN1, GFRA2, FAM184B, UBAC2, NIPA1, GET1-SH3BGR, TPRG1, PDZRN3, NHERF2, EMX2, IL38, KCNJ6, CEP70, FGF9, KLHL24, CNTNAP1, ATP6V1H, TTL, CCR5, ST6GALNAC1, TMEM229B, TMEM52, TBX5

Column: mmc7.xlsx-SD22_vs_MD12-Symbol
Genes (400): DCAF12L2, NMNAT2, KCNJ6, THUMPD1, TBX5, CXCL8, DAPK2, FAM184B, TTC31, NEURL1B, RPS17, MAL, CNR2, FCGR2A, AOAH, RIMS1, ABCB7, MRPS7, OR6Y1, DBNDD2, ZDHHC14, TMEM202, NTAQ1, ZIC4, ITGBL1, PCCB, PHF21A, CLEC7A, MTHFSD, PEX26, ZNF229, KCNK6, MYOG, RNASEH2C, GET1-SH3BGR, DISC1, ARLN, MTAP, AICDA, TTL, STX7, MID1IP1, VAPA, WSCD2, SEL1L2, GDAP1L1, TNFRSF13B, INTS3, PANK1, GFRA2, PLCXD3, TSN, ARHGEF3, AMPD3, HNRNPA2B1, CCDC127, SPIDR, ZNF207, ATP6V1H, KCNC1, NIPA1, COLEC10, KCNT1, HSD17B2, CCR5, CAST, TLCD3A, RAPH1, NAA30, USP15, PUM2, PPP3CA, SREK1, GXYLT1, FAM13C, SLC43A1, PDGFB, MYCBP, CFAP298, RND1, PCNP, WTIP, ANKS4B, HS3ST5, KCNA2, ASAH2B, ZNF81, FAIM2, ARHGEF4, PEA15, GPR55, NHERF2, RTKN, OTUB2, DKC1, CEP70, NPVF, RIMKLB, RPS15A, DUSP3, ACP6, PLA1A, SLC7A8, ARPP21, TMEM229B, FPR1, SKA2, NOL8, QPCTL, ZSCAN29, RNF141, SRD5A1, CDC16, SIM1, FRMPD4, AGO1, CC2D2B, HMG20A, SEMA3A, HDAC3, ATP1A2, GRID1, CDV3, GIMAP8, KDM3A, GOLGA7, AKIRIN1, OR51I2, MSH2, SOST, ZNF585B, MED20, ANKFY1, MTPN, FOXL2NB, MYL12B, PLB1, RSU1, CASP2, ACSM2A, TRPM3, RGPD1, ITM2B, FBXO39, SMYD4, SPPL3, KIAA1549L, ENKUR, OR9H1, SLC4A8, POU5F2, MOBP, ZC3H12B, ZNF655, FLRT2, UBAC2, POM121L12, EMX2, CD86, OR51E1, MRPL51, KDM1B, SIX2, TDRKH, RPL37, RRN3, MYEF2, WDR49, NPAS2, PSMC3IP, TPD52L3, HTR1D, GAB3, GRIN2A, EPDR1, AIFM2, TMEM108, GABRG2, JADE2, SPEF2, ECSCR, UTS2B, CREB3L1, TPRG1, IL38, B2M, SKAP1, PABIR1, ARNT, ELP5, SF3B1, DIO2, MPZ, PTDSS2, PCDH18, RCOR3, KIAA1328, ADAMTS3, PRPF38A, NRN1, DPF3, HS6ST3, CNTD1, AVL9, NDUFB4, PLCL1, CNTNAP1, CSNK2A1, DAB1, SMYD1, MTO1, SLC2A14, LRATD2, ZNF589, RREB1, ZC3HC1, ADAMTS16, CEACAM1, ST8SIA5, MTFR1L, OR2A12, ACKR5, SMAD2, MEI1, ADPRH, GABBR1, BRINP2, ATP2B4, PCDHGB4, PLEK, ARIH2, TBL2, GFOD2, CEP97, SMARCD1, SGTA, RTTN, DLG2, EPOP, SLC33A1, CD160, MRPL21, EIF4G3, CNKSR3, AKR7L, ETV1, TCTA, LCAT, SPARC, CNRIP1, ZNF577, DIS3L, TMEM215, EIF4B, FAM81B, ACSM2B, GRAMD1C, ANKRD6, TPP1, ST8SIA3, PACRGL, XRRA1, CTTNBP2NL, ZDHHC3, TMEM248, ILDR2, CFAP97D1, FECH, BCLAF1, CSPP1, C11orf71, RAP2A, NFU1, SIGLEC1, FPR3, CHTOP, HTR3B, ECI2, H1-8, NCAPH, NDUFS3, GALNT10, PYGO1, KLHL24, CACNG3, ZNF462, SPAG8, ATP5MC3, ARHGAP22, SERPINA3, MARCHF5, PVR, FAM13B, CPXM2, CALML3, TIMM10B, CRISPLD2, PLEKHH1, SPC24, GNG12, TGFB3, DMD, TBCEL, CD300E, EIF4A2, CYFIP2, CBR4, ICE2, SRP19, ADA2, SEC31B, TIGAR, KPNA1, ZNF264, CCDC150, HLA-C, CD200, FGF9, TGFA, TMEM52, BTAF1, THRA, ABCB9, ATXN7L1, SLC27A1, NTM, HOMER1, POLD4, TP53AIP1, FAM20B, COPS8, FGF17, CKAP2L, DPYSL2, NKAPD1, CEMIP2, SLC29A3, C2orf15, DCAF12, ZNF280B, CCAR1, MEPCE, FCRL4, IFT56, SHOX2, RANBP1, FFAR2, KIAA1143, ABCC12, LMNB1, RPS6KA1, DLST, ADAM23, PLEKHA2, TLR4, GPRC5A, TMEM150C, RIN2, GRAMD1B, LHX5, FCAR, CD33, KBTBD8, P2RY10, ALG11, NSL1, KAZALD1, PABIR3, MC2R, NSUN4, BICC1, MBNL3, SLA, ECH1, BCL7B, LUC7L2, HES7, HRH1, STAT5A, PCSK4, CDH8, PHF14, ZNF174, PABPN1, PDZRN3, WDR26, DCAF10, SLIT3, RABGAP1L, ST6GALNAC1, ORC5, EIF3M, INMT, DPYD, LUC7L3, KANSL1L, RPS23, CD48, OGG1, ZNF230
